Paper: PMC6484698
Gene lists read by software from the paper's tables and supplementary files (Rummagene). Names were converted to human gene symbols, whatever the organism studied; row order is not kept.

Column: 41375_2018_323_MOESM5_ESM.xls-Table_S2-Unnamed_1
Caption: Supplemental tables
Genes (956): EIF1AX, CUL2, APOL2, TTC6, CNPY2, SARM1, ANKS3, ACOT9, MUC19, MAN1A1, CTNND1, PSEN1, SNRK, CFAP45, CERKL, SCAF4, NEK5, SPATA2, SH3GLB1, MINPP1, PSTPIP1, HABP2, SPEN, USP42, CERS3, ZNF681, FAM9A, PLCD4, DNAH2, NEK10, SUPT5H, ATM, TTC21B, GABRQ, AMER3, CCDC158, CACNA2D1, ARHGEF10, KIF18A, P2RY4, VPS35L, DHRS2, KIAA1549L, JAK2, LIG1, TENM3, ABHD3, MUSK, GARIN1A, EYS, CACHD1, NCAPD3, SEPTIN3, VAC14, DIDO1, ECT2, FSIP2, ZNF410, DVL1, GMPPA, FMO2, CACNA1I, OSBP2, ABCA4, ADAM23, OR8B8, CASKIN1, CDK12, ATP6V0A4, ZCCHC7, CLSTN2, RSKR, AP2A1, SLC4A8, EPS8L1, GRK7, MDN1, ZDHHC11, CATSPER2, NLGN2, GRIA1, GMPR2, FYB1, ANKRD1, ABCB5, AJM1, TNFRSF25, RAD17, ALK, AGO3, EML5, DNAJB6, BPI, CEP63, CA14, TBX3, SCYL2, TAF4, PIEZO2, TMPRSS11B, ARFGEF3, INTU, ZNF25, DSTYK, UFL1, HABP4, VWC2L, PTPRR, CDH2, DCST1, ITGAV, PRPF4, AK5, NUP58, RAB21, TACR3, NDFIP2, ODAD3, MUC16, NOTCH3, CEPT1, UTRN, DGKD, MYO18B, MOV10L1, MACF1, PRR23B, UNC5D, SETD1A, BCL7B, KRTAP12-4, PSMG4, TMPO, KCNT1, BAZ2B, MYLK, EIF3J, YWHAB, KLHL20, CATSPERG, SNRNP200, DMXL1, MARK4, XRRA1, FBXO34, OR10Q1, TMBIM4, TNPO3, SRC, SOX6, SYNE1, DNAJC10, DKK3, NUDT7, NOS2, LIPT2, ARHGEF6, LUC7L3, DLAT, PPP6R2, B4GALT6, IRAG2, ABCC9, OR5B3, RAB1B, NDUFA9, ALKBH6, ANGPTL4, ADAM32, DNAH11, LATS2, ZNF213, GRM8, CEP83, ZMYM2, EIF2B1, PKHD1L1, TG, SLC9A2, TPP2, FMN2, ABCC2, STRBP, SCN7A, CHRNA4, ST6GAL2, DENND5B, CBFA2T3, BCL11B, CP, CAMP, KCTD7, KLKB1, KPNA4, ZFHX2, KLHL41, COL24A1, SPTAN1, XPO4, GRAMD1B, RTL4, SORL1, HEXIM2, SLC22A31, ZGRF1, ADISSP, TESK2, WDR3, PIK3C2G, LRTOMT, ARHGEF9, TMEM168, PAN3, ACADM, DLX6, MTMR9, MATN2, STK3, NPC1, UBE3A, ASZ1, GGT5, SLC25A12, ZNF282, ARHGAP35, HECA, OR5M3, SLC25A41, RASAL2, B3GALT6, KRT6A, PRKAA1, PRXL2B, HLX, TRIM24, IL33, NCF2, LILRB1, ABHD4, SPATA18, MAN2A2, POPDC1, CCDC138, CRIP3, PLCE1, NECTIN2, ADNP, CACNB2, IL2RA, POLR1A, UGT1A6, CSMD1, ZBTB47, BRI3BP, PKNOX2, ARMCX4, TCP11L2, SLC7A7, SGPL1, MYH2, INTS2, FAM47E, SLC25A40, DDX18, MYO1D, PCDHA6, FDFT1, CCNO, TEKTIP1, FOXD3, ZP2, CALCRL, MROH8, SNX14, COL4A3, ZSWIM3, MTUS1, ERBB2, PPP2R2A, OR5B17, ARID4B, TCOF1, KIF13B, CNOT12, CAGE1, SCN4A, SRGAP3, RBFOX1, PDGFRB, APOB, WNT10A, TSTD2, SPTLC3, ZFPM1, LPIN1, INTS13, ABI3, GPD2, CHD5, HKDC1, RCAN1, GPR27, ZNF670, DNAAF2, CYP2C9, DNAJA1, KIF3B, PDS5B, RMC1, PAM, COL11A1, EIF2AK1, TECPR2, CHMP7, SPMAP2L, TBC1D8, GLIPR1L2, YEATS2, HLA-DRB5, ETV1, FSD2, DIPK1A, POU4F1, IPO5, ITM2A, ARID1B, TRMT2B, ZNF749, FAM32A, TRHDE, ADGB, ZNF48, CCDC7, MED23, DLL4, FHDC1, MARCHF10, RIC8B, KMT2E, PAPSS2, CALCB, MAN1C1, KIF12, FMNL3, NPY1R, POLG, TMEM131, PCNT, ZNF92, GRIA4, LY75-CD302, ARFGEF1, CAPN9, SLC22A9, PIWIL4, TM9SF3, TUT4, MEF2D, WDR11, ZNF217, MTMR12, MPV17L, PGBDF, MSL3, KNL1, PRELID1, DDX49, DEPDC5, LLGL2, KMT5B, NPAS1, EIF4E3, MAML2, PLGRKT, HERC3, TAF1L, SRCIN1, PLA2G4C, TOP6BL, LILRA1, ME2, CDC27, PANK1, FERRY3, MPRIP, HACD1, SORBS1, TOP2B, OXGR1, TTLL10, PLEKHA6, RNF144B, CDADC1, DNMBP, ADAMTS20, CD300LF, PTPRK, RAB3IL1, KIR3DL1, PCCB, BAZ1A, IL6ST, PDZRN4, FCRL5, USP34, TRAPPC8, ISOC2, GALNT9, PPP1R3E, CDX4, RALGAPA2, FRAS1, PPM1A, ASH1L, ZNF619, CHUK, NACAD, UNC5C, HSPBAP1, OSTM1, USP9X, LYG2, MIA3, GZMA, PIK3C2A, ANKRD7, ERCC2, EXD1, TMBIM1, PIK3R4, SLC15A5, ZSWIM6, RALGAPB, ZNF689, BET1, VPS50, INPP1, HCLS1, KIF25, ITSN1, TPT1, NEK3, PTPRC, KCNT2, BCAS1, ZNF182, NOD1, ADGRG2, CHD1L, POT1, IGSF3, CD38, HNRNPLL, FGFR3, FER, SGK3, GGT7, ADGRV1, NODAL, DARS1, GPR139, ZC3H12B, ARHGDIG, NALF1, DGKZ, FAM117B, TP53BP1, CNTLN, RNF17, OR1J4, SLC2A8, HORMAD2, PTCHD1, CHLSN, JMY, WDR91, HFM1, RIF1, MCUR1, RRP1, COLGALT1, NUP160, ITSN2, ACSS2, KIAA0825, COG6, TNFRSF9, EPG5, CMYA5, DECR2, VPS9D1, NEB, PHF10, CMPK2, EBF4, SMC1A, FBRSL1, PPFIBP1, SLC26A4, ZSWIM5, NUDT1, SH2D2A, SLC25A22, PJVK, RGL1, TLL2, TMEM43, LHX3, HERC1, NBAS, ANKRD11, CEP135, BBS12, CCT4, PAPPA, ADAM12, RYR2, ZNF143, ZFP92, ZNF778, VPS13C, CEP85L, SPRR3, PGM2L1, TYRO3, UBE3C, PPL, CNNM3, FHAD1, TRAM2, TSC1, EVA1B, IKZF2, TMEM242, HCAR1, LGI2, WDR90, MARCHF7, OR4D11, FAT3, TBC1D31, BRIX1, DSE, GTF2IRD2, MMP8, RMND1, WWP2, CNTNAP5, GPRASP2, CLPB, HMCES, PSMD12, RALGAPA1, FRK, PEX1, WEE2, THOC2, TASOR2, HMGCLL1, PIK3CB, DST, BPTF, ANK2, NOS1, KCNJ2, OR4S2, IDH1, RSPH10B2, TDRD6, SETD1B, ARL15, KCNH7, STOX2, RNF187, SPG11, SARDH, UFSP1, UBAC1, FANCD2, FOXD2, GABRA2, BLTP1, MOGAT3, COPB2, MYCBP2, ACSM3, TMEFF1, MTX3, ATP8A2, MARCHF11, EFHB, FUCA1, SIN3A, MPPED2, POLD3, FSHR, MICU2, P2RY6, PRPF39, PUS7L, PTPRN2, KRTAP13-4, ANKRD36C, ENPP2, BTBD9, DZIP3, ARV1, SIPA1L3, DNAH5, SEMA6C, ARSH, TMEM184C, R3HDML, KCTD3, ATF4, FBXO22, FMNL1, LIMCH1, RBL1, FGD1, EDC3, MARCHF8, HYDIN, ATP5F1B, PHACTR2, RPSA, HNRNPUL2, PHAX, CNOT6L, MST1, ANKRD29, DPP8, ZNF280C, SPMIP4, CPNE7, FABP5, RYR3, OTOG, VPS72, RGS7, IL1R1, DOCK4, MRPS5, USP24, SLC14A2, SYNE2, SIGLEC7, CDK15, IGSF10, GALC, SORCS3, KAT7, CYP3A4, SLC12A3, POU1F1, ZFYVE1, CCNB1IP1, MUC20, ARF4, LPIN2, RRP36, SET, PLXNA4, PHKB, RADX, RND2, RAPGEF5, F2RL2, POLH, CTLA4, ADAM18, KIAA0319, FTSJ3, WDR48, TRPC4, VWDE, ARRDC4, SEC31A, MYCBPAP, AP2A2, MYO1B, TNIK, WIPF1, RORA, TMEM108, EIF2S1, GABRB3, ZFC3H1, BRWD1, ZFP36, PNMA2, SERPINA3, CALCOCO1, STK25, MARCHF6, ZNF385B, MYH14, TMEM179B, SCIN, ATP10B, IL3, HS3ST4, KRT8, OPHN1, SMG5, SRBD1, SLC35H1, PERM1, BIN1, DYNC1H1, SESN1, ROS1, C2CD5, GLUL, DYRK1B, CMBL, ZNF180, TAOK1, SPAG9, EXO1, NF1, ASPSCR1, AKAP9, NTPCR, TADA1, ISM2, DBNDD1, CCDC81, OR10X1, MAML1, CUBN, ATP6V1A, PHKA1, ARF5, RAP1GDS1, DDX60, CTSE, TSPAN11, MYO1A, ANKAR, HSCB, PKHD1, IGFN1, CAPN13, SIKE1, ANKRD12, TCEA1, IQSEC2, KIAA0232, FRMPD4, CRMP1, ZNF579, KIF7, CAPS2, ETFA, PTCH1, PRRC2C, WNK3, LRRC71, UTP15, TLE1, NUP43, HEATR5A, LATS1, WDR47, TRPC6, ZNF589, AP5M1, SLC11A2, LARP1, PTK2, OTUD7B, EMID1, LAMA3, MAST2, HDAC9, HMGCS2, TRRAP, PCSK1, TEX15, CLCN3, DOT1L, PDE11A, SDR42E1, KDM2A, SDK1, EDEM2, KRT6C, C1orf21, VWF, ATOSA, GPR137, NEU4, ADAD1, EDEM3, FN1, MROH2B, DDB1, XPO5, AVL9, MRPL15, BCOR, ATXN7L1, UBR3, BEX1, USP8, CCDC62, EZR, SPARCL1, ADGRB1, ZNF114, KAT2B, SLC3A1, NR2C1, MAP7D1, LTBP2, CCDC88B, CDCP1, GAS2L2, CCDC30, MYH8, SSB, TASL, UPF3B, DCLRE1C, EXTL1, OTOP1, UTP20, HMCN1, AGPAT5, DNASE1L2, RCC1L, TAS1R2, SOX12, NCOA7, IL12RB2, ANXA6, SHROOM2, GIMAP2, SPAG17, MTM1, ALPP, NUP214, TIGD1, IMPDH1, FAM13B, ZBTB3, C10orf71, RPS27L, CHMP3, ANKFY1, DOCK11, ADAM21, RBBP6, HCFC1, TAB3, RAPH1, LAMA1, SEC24D, PDZRN3, PLD2, MED12, UNKL, CCT2, USP47, UNC119B, KLHL40, ITIH3, NAA15, LRRC9, BLTP2, DDX11, HEPHL1, YPEL2, EIF2AK4, IMMT, TAS1R3, NYX, PTPN4, ABTB1, CPLANE1, CCNJ, GASK1A, GPR88, RPL9, C19orf18, OR6C3, TMEM215, CTSL, COPZ1, ARSB, ACACA, ZKSCAN1, NEXN, OTOL1, TREML1, ZNF493, CDK5RAP3, PLXDC2, ZNF829, SATB2, SPAST, AP2B1, PAFAH1B1, SLC23A2, AHCTF1, ECE2, MAP3K10, TRMT1L, PLEKHH1, RCC2, MADCAM1, E2F8, STAB2, TPI1, SPIC, RYR1, SLCO4C1, CEP350, FKTN, UNK, RDX, DDX5, FUNDC2, CBY1, CRISPLD2, GPR179, CDK13, BCAS3, C1S, SRXN1, ZFX, ASPA, POLG2, VN1R1, PTGS1, OSBPL2, GSTK1, FAT2, LAMA2, SPATA17, IL20RA, MIB1, CREBBP, NLRP1, ZNF106, MARK1, GALNT3, ABCG1, LRRC39, UNC13A, SOX18, RNF213, TMEM179, GAB1, DNAH9
